Source: Rummagene, which extracts columns of genes from supplementary tables. Genes are given as human symbols even where the study used another organism, and not in the table's order.

Genes (7): LDHA, MLH1, MSH2, PKM, PTEN, SLC2A1, TP53
Column: CAM4-12-1137-s001.docx-0-Antibody
Caption: the primary antibodies and staining protocols have been described previously, 23 see also Table **S1**  Table S1–S7 Fig S1  Click here for additional data file

Genes (6): BRAF, HRAS, KRAS, MET, NRAS, PIK3CA
Column: CAM4-12-1137-s001.docx-2-Gene
Caption: the primary antibodies and staining protocols have been described previously, 23 see also Table **S1**  Table S1–S7 Fig S1  Click here for additional data file

Paper: PMC9883416
